Paper: PMC8359039
Source: Rummagene, which extracts columns of genes from supplementary tables. Genes are given as human symbols even where the study used another organism, and not in the table's order.

Column: 12920_2021_1048_MOESM1_ESM.docx-1-Gene_name; 12920_2021_1048_MOESM1_ESM.docx-1-ENSG_num
Caption: The patient’s father was **1**  Additional file 1:Table S1. Variants filtering processes . Table S2. Significant variants found in the patient. Table S3. Clinical manifestations of patients with type II collagenopathies with homozygous mutations in different domains. Figure S1. Radiographs of the proband’s father. A, B. The cervical spine. C, D. The thoracic spine. F. The right pelvis. E, G. The lumbar spine. Figure S2. Radiographs of the proband’s mother. A, B. The Tervical spine. C, D. The thoracic spine. E, F. The right knee. G, H. The lumbar spine. Figure S3. Radiographs of the proband’s brother. A, B. The cervical spine. C, D. The thoracic and lumbar spine. E, F. The right knee
Genes (7): GLI3, NEK9, PIEZO2, LRP4, COL2A1, SERPINF1, FBN2
